Paper: PMC7177428
Gene lists read by software from the paper's tables and supplementary files (Rummagene). Names were converted to human gene symbols, whatever the organism studied; row order is not kept.

Column: medinform_v8i4e15963.nxml--Fluorochromes
Caption: obtained. The pellet from the final wash was resuspended and stained with various markers (**Table 2**)  Monoclonal antibodies: flow marker panelsPEbIsotypeCD11bCD5CD38CD13CD34CD33CD56CD117CD10CD3Cyto TdTh
Genes (9): CD14 CD19 CD2 CD22 CD33 CD34 CD7 FUT4 NCAM1

Column: medinform_v8i4e15963.nxml--Unnamed_2
Genes (8): ANPEP CD33 CD34 CD38 CD5 KIT MME NCAM1
